Source: Rummagene, which extracts columns of genes from supplementary tables. Genes are given as human symbols even where the study used another organism, and not in the table's order.

Genes (23): ADGRG2, AFF2, ARHGAP36, ARHGEF9, CNKSR2, DMD, FMR1, GK, GYG2, HDAC6, HEPH, IGSF1, KLHL13, L1CAM, MCF2, MID1, NHS, OFD1, PCDH11X, PLS3, SAGE1, WDR44, ZNF41
Column: mmc4.xlsx-litreview-Gene
Caption: Supplementary File 4

Genes (54): AMER1, AR, ARAF, ATP2B3, ATP6AP1, ATRX, BCOR, BTK, CCNB3, CRLF2, DCAF12L2, DDX3X, DUSP9, EIF1AX, ELF4, FOXO4, GATA1, GPC3, IRAK1, IRS4, KDM5C, KDM6A, LPAR4, MAGED1, MED12, MSN, MTCP1, NONO, NRK, P2RY8, PAK3, PHF6, PIGA, RBM10, RPL10, RPS6KA3, SEPTIN6, SMARCA1, SMC1A, SSX1, SSX2, SSX4, STAG2, TAF1, TFE3, UBE2A, USP9X, WAS, WDR45, XIAP, ZFX, ZMYM3, ZRSR2, ZXDB
Column: mmc6.xls-ONKOKB-List_of_driver_genes_on_chromosome_X_found_in_different_driver_databases
Caption: Supplementary File 6

Genes (398): ABCB7, ACE2, ACOT9, ACSL4, ADGRG2, AFF2, AIFM1, AKAP14, AKAP4, ALAS2, ALG13, AMELX, AMMECR1, AMOT, AP1S2, APEX2, APOOL, AR, ARAF, ARHGAP36, ARHGAP4, ARHGAP6, ARHGEF6, ARHGEF9, ARL13A, ARMCX5, ARR3, ARSD, ARSH, ARSL, ASB11, ASB9, ASMT, ASMTL, ATG4A, ATP11C, ATP1B4, ATP2B3, ATP6AP1, ATP6AP2, ATRX, AVPR2, AWAT2, BCAP31, BCLAF3, BCOR, BCORL1, BEND2, BEX3, BGN, BRS3, BRWD3, BTK, CAPN6, CASK, CCDC120, CCDC160, CCNB3, CD40LG, CD99, CD99L2, CDK16, CDKL5, CENPI, CFAP47, CFP, CHIC1, CHM, CHRDL1, CLCN5, CLIC2, CNKSR2, CSF2RA, CSTF2, CT55, CTAG2, CUL4B, CXCR3, CXorf38, CXorf58, CXorf65, CYBB, CYLC1, DACH2, DCAF12L2, DCX, DDX3X, DDX53, DGKK, DHRSX, DIAPH2, DIPK2B, DKC1, DLG3, DMD, DNAAF6, DUSP9, EDA, EDA2R, EGFL6, ELK1, ENOX2, ERCC6L, FAM120C, FAM199X, FAM3A, FAM9B, FANCB, FGD1, FGF13, FMR1, FOXP3, FRMD7, FRMPD4, FTSJ1, G6PD, GAB3, GABRA3, GABRE, GDI1, GDPD2, GK, GLA, GLRA2, GNL3L, GPC3, GPC4, GPM6B, GPR173, GPR34, GPR50, GPRASP1, GPRASP2, GPRASP3, GRIA3, GRIPAP1, GSPT2, GYG2, HDAC6, HDAC8, HDX, HEPH, HMGB3, HS6ST2, HSD17B10, IDH3G, IDS, IGSF1, IKBKG, IL13RA1, IL13RA2, IL1RAPL2, IL2RG, IL3RA, INTS6L, IQSEC2, IRAK1, IRS4, ITM2A, KDM5C, KDM6A, KLF8, KLHL13, KLHL4, L1CAM, LAMP2, LANCL3, LAS1L, LONRF3, LPAR4, LUZP4, MAGEA1, MAGEA11, MAGEA3, MAGEB1, MAGEB16, MAGEB2, MAGEB4, MAGEC1, MAGEC3, MAGED1, MAGED2, MAGIX, MAMLD1, MAOA, MAOB, MAP3K15, MAP7D2, MAP7D3, MBNL3, MCF2, MED14, MID1, MID2, MMGT1, MORC4, MOSPD1, MOSPD2, MPP1, MSL3, MTM1, MTMR1, NAA10, NAP1L3, NDUFB11, NHS, NHSL2, NKAP, NKRF, NLGN3, NLGN4X, NONO, NOX1, NSDHL, NXF3, NXT2, OCRL, OFD1, OGT, OPHN1, OPN1LW, OTC, OTUD5, P2RY10, P2RY8, PABIR2, PABIR3, PABPC5, PAGE1, PAK3, PASD1, PBDC1, PCDH11X, PCDH19, PCYT1B, PDHA1, PDK3, PDZD4, PFKFB1, PGK1, PGRMC1, PHEX, PHF6, PHF8, PHKA1, PHKA2, PIGA, PIM2, PIN4, PJA1, PLP1, PLS3, PNCK, PNMA5, POF1B, POLA1, PORCN, PPEF1, PPP1R3F, PQBP1, PRAF2, PRICKLE3, PRKX, PRPS1, PRPS2, PRRG1, PSMD10, PTCHD1, PUDP, RAB9A, RAI2, RAP2C, RBBP7, RBM10, RBM41, RBMX, RBMX2, REPS2, RGN, RIBC1, RIPPLY1, RNF128, RP2, RPGR, RPL10, RPL36A, RPL36A-HNRNPH2, RPS6KA3, RPS6KA6, RRAGB, RTL5, RTL8A, RTL9, SAGE1, SATL1, SCML1, SEPTIN6, SERPINA7, SH2D1A, SH3BGRL, SH3KBP1, SLC25A14, SLC35A2, SLC38A5, SLC6A14, SLC6A8, SLC7A3, SLC9A6, SLC9A7, SLITRK2, SLITRK4, SMARCA1, SMC1A, SMS, SNX12, SOX3, SRPK3, SRPX, SSR4, SSX5, STAG2, STARD8, STEEP1, STK26, SYN1, SYP, SYTL4, SYTL5, TAB3, TAF1, TAF7L, TBC1D25, TBL1X, TBX22, TCEAL4, TCEAL5, TCEAL6, TCEAL8, TCEANC, TENT5D, TEX11, TEX13A, TFE3, TGIF2LX, THOC2, TIMM17B, TKTL1, TLR8, TMEM164, TMEM185A, TMEM255A, TMLHE, TNMD, TREX2, TRMT2B, TRO, TRPC5, TSC22D3, TSPAN6, TSPAN7, TXLNG, UBA1, UBE2A, UBQLN2, UPF3B, UPRT, USP11, USP26, USP51, UTP14A, UXT, VCF2, VCX3B, VSIG1, VSIG4, WDR44, WDR45, WWC3, XAGE5, ZC3H12B, ZC4H2, ZDHHC15, ZDHHC9, ZFX, ZMAT1, ZMYM3, ZNF182, ZNF185, ZNF280C, ZNF41, ZNF449, ZNF630, ZNF674, ZNF711, ZNF75D, ZRSR2, ZXDA, ZXDB
Column: mmc3.xlsx-data-gene
Caption: Supplementary File 3

Paper: PMC9304782
